Paper: PMC2527015
Source: Rummagene, which extracts columns of genes from supplementary tables. Genes are given as human symbols even where the study used another organism, and not in the table's order.

Column: 1471-2407-8-229-S1.xls-2h_up_sig-Gene_Symbol
Caption: signatures for 2 h, 4 h and 24 h are provided in additional file **1**  Additional file 1Supplemental Table S1: Cigarette smoke signature genes. NHBE cells were treated with whole smoke from a reference cigarette and two of the largest-selling commercial brands in the United States. Cigarette smoke "signature genes" (the list of genes showing significant change in expression at 2 h, 4 h, and 24 h post-exposure for all three cigarette treatments) are shown for each time point  Click here for file
Genes (76): ANKRD37, ARID5B, ARL14, ATF3, BAG3, BCL6, CBX4, CCNL1, CHAC1, CITED2, CLK1, CLU, CRYAB, CSRNP1, CXCL2, CYP1A1, DDIT3, DEDD2, DNAJA1, DNAJA4, DNAJB1, DNAJB4, DUSP1, DUSP2, EGR1, EGR2, EIF1, EIF5, EPC1, FOS, FOSB, GADD45B, GEM, H3-3B, HSPA1A, HSPA1B, HSPA1L, HSPA6, HSPB8, HSPH1, ID2, IER2, JMJD1C, JMJD6, JUN, KBTBD8, KHDC4, KLF4, LRIF1, MKKS, MMP3, MXD1, MYLIP, NFIL3, NFKBIZ, NR4A2, PCF11, PHLDA1, PPP1R10, PPP1R15A, PRDM1, RNF39, SCAND3, SEC31A, SESN2, SOCS3, STC2, STX5, TENT5A, TSC22D3, USPL1, ZC3H12A, ZFAND2A, ZFP36, ZNF394, ZNF473

Column: 1471-2407-8-229-S1.xls-2h_down-Gene_Symbol
Genes (19): AKAP12, ANGPTL4, CDK5R1, CYCS, DYRK2, FERMT2, FGF5, FUT4, GBP1, ID1, ING3, RTKN, SKIL, SMURF2, SOX7, TAF5L, THBD, TMCC3, ZNF529

Column: 1471-2407-8-229-S1.xls-4h_up_sig-Gene_Symbol
Genes (200): ABHD3, ABHD4, ABL2, ADM, AKIRIN2, AKR1C1, AKR1C2, ARG2, ARL14, ARL5B, ASNS, ATF3, AVPI1, BACH1, BAG3, BAMBI, BANP, BCL6, C9orf72, CASP4, CCN2, CCNL1, CD55, CDKL3, CDKN1A, CEBPB, CFAP53, CKS2, CLEC2B, CLK1, CLU, CREM, CRYAB, CSGALNACT2, CSRNP1, CTH, CYLD, CYP1A1, CYP1B1, CYTH1, DDIT3, DEDD2, DNAJA1, DNAJA4, DNAJB1, DNAJB4, DNAJB6, DNAJB9, DUSP1, DUSP5, DUSP6, E2F7, EID3, EIF1, EIF2AK3, EPC1, EREG, ERRFI1, FAM107B, FAM43A, FBXO30, FEM1C, FOSB, FTH1, GABARAPL1, GADD45B, GCLC, GCLM, GDF15, GEM, GLS, GULP1, H2BC5, H3-3B, HAPSTR1, HBEGF, HBP1, HDAC9, HECW2, HMOX1, HRG, HRH1, HSPA13, HSPA1A, HSPA1L, HSPB8, HSPD1, HSPH1, IER2, IER5, IFIT2, IL24, IL6R, IL7R, INHBA, INSIG1, IRS2, ITPRIP, JMJD1C, JMJD6, JUN, KBTBD8, KHDC4, KLHL21, KLHL24, LATS2, LRIF1, LRRFIP2, LYSMD3, MAFF, MAFG, MAP1LC3B, MEF2D, MKKS, MMP1, MMP10, MMP3, MXD1, NAP1L2, NEDD4L, NQO1, NR4A2, NR4A3, NRIP3, OGA, OSER1, OSGIN1, PCF11, PHLDA1, PIGA, PLAUR, PLCXD2, PLEKHF1, PLEKHM1, PLK2, PLPP3, PMAIP1, PPIF, PPM1D, PPP1R10, PPP1R15A, PTGR1, PTGS2, RASD1, RBBP6, RGCC, RHOB, RIT1, RMC1, RNASE7, RND3, RNF39, RNMT, SAT1, SCAF8, SELENOK, SELPLG, SERTAD1, SESN2, SGK1, SLC19A2, SLC6A6, SLC7A11, SNIP1, SNX16, SOCS3, SPP1, SPRY4, SQSTM1, SRSF3, SRXN1, STC2, STK40, STX3, TICAM2, TIPARP, TM4SF1, TNFSF9, TRIB1, TRIB3, TSC22D1, TSPYL2, TXNRD1, UBE2D3, UGDH, USP53, VEGFA, XBP1, YTHDC1, ZBTB21, ZBTB43, ZBTB5, ZC3H12C, ZFAND2A, ZFAND5, ZFP36, ZNF222, ZNF394, ZNF473, ZSWIM6

Column: 1471-2407-8-229-S1.xls-4h_down-Gene_Symbol
Genes (166): ABTB3, ACOX3, ACTR5, AJUBA, AKAP1, AKAP12, ALDH1B1, AMACR, ANGPTL4, ANKRD36B, ANKRD50, APPL1, ARHGAP11A, BUD13, C12orf43, C17orf58, C8orf48, CCDC8, CCNA1, CCNE2, CDCA7, CENPC, CIPC, CPT2, CREBZF, CSPP1, CTSC, CYP24A1, DFFB, DIS3, DNAAF2, DNMT3B, DYRK2, E2F5, EDNRA, EEA1, EEF1E1, EVA1C, EXOSC2, F8A1, FADD, FANCF, FBXO5, FJX1, FLI1, FLRT3, FRMD4A, FST, FYB1, FZD10, GALNT12, GBP1, GCNT1, GEMIN5, GEMIN6, GJB6, GPAM, GPR39, GTSE1, HASPIN, HCFC2, HEATR3, HELLS, HK2, HOXA7, HSD17B1, IFIT5, IL17D, JAG1, JMJD4, KANK1, KCTD1, KCTD14, KIF3A, KRT75, LPAR6, LRIG3, LYRM2, MAT2A, MCC, MECOM, MLYCD, MTERF3, MTRES1, MTSS1, NAV1, NEK6, NET1, NFYA, NKTR, NPEPL1, NR2F2, NUFIP1, P2RY2, PATZ1, PDLIM4, PEX11B, PGBD3, PHACTR4, PKP1, PLEKHA2, PNMA1, POLR3B, PPP1R3D, PRICKLE1, PRMT6, PRR5, PSRC1, PTK6, PUS1, RAB40B, RANBP6, RBM25, RFC3, RHOBTB1, RIOX2, RRS1, RTKN, RUNX2, RWDD3, S1PR5, SCO2, SETBP1, SETD6, SETMAR, SFRP1, SFXN1, SHROOM2, SLC25A51, SLC4A11, SMURF2, SOCS2, SOX2, SOX4, SYDE2, TADA2A, TAF1B, TAF5L, TBX1, TECPR2, TMEM131L, TOGARAM1, TRAF5, TRIM13, TRIM32, TRIM59, TSEN2, TTPAL, TUBGCP5, UMPS, USP31, VCAN, WDR4, ZBTB26, ZBTB47, ZC3HAV1L, ZNF141, ZNF22, ZNF280B, ZNF318, ZNF512B, ZNF514, ZNF573, ZNF587, ZNF589, ZNF839

Column: 1471-2407-8-229-S1.xls-24h_up-Gene_Symbol
Genes (95): ABHD4, ADAM8, AKR1B10, AKR1C1, AKR1C2, AKR1C3, ANXA10, APOBEC3B, ATP9A, BIK, BTG1, CA2, CCL20, CCNA1, CEACAM1, CLCF1, CLDN4, CXCL8, CYP4F11, DENND4B, DHRS3, FADS1, FAM110C, FOLR3, FOXA1, FTH1, FTL, FYB1, GCC2, GCLM, GLMP, GPRC5A, GRB10, H1-2, HBEGF, HCAR3, HDAC9, HMOX1, HSD11B1, ID1, IGFBP3, IL13RA2, IL1B, IL24, IL33R, KCNN4, KYNU, LIF, LRATD2, MAP3K9, MCOLN1, NCF2, NQO1, NRIP1, OTUB2, PCDH1, PIR, PLAT, POPDC3, PORCN, PTAFR, PTGES, PTGR1, PTPRE, RAPGEF3, RHOF, RNASE7, SACK1A, SAMD9, SDCBP2, SEC14L2, SERP2, SERPINB2, SERPIND1, SH2D2A, SH3KBP1, SLC35C1, SLC7A11, SOX9, SPP1, SQSTM1, STK10, STX1A, TFRC, THBD, TIMP3, TMCC3, TMEM156, TP53INP1, TSPAN7, TTC14, TXNRD1, VEGFA, ZNF557, ZNF677

Column: 1471-2407-8-229-S1.xls-24h_down-Gene_Symbol
Genes (47): ARHGAP11A, ASPM, BIRC5, CALML3, CCBE1, CCNB1, CDCA7, CDKN3, CENPF, CENPM, CKB, COL12A1, COL1A1, COL5A2, CYYR1, DLL1, DUT, EFEMP1, EPSTI1, FAR2, FBN2, FLRT2, GAS2L3, GINS2, GJB6, GLT8D2, HTRA1, ID3, IFITM1, KIF23, KRT16, LTBP1, MCM6, MFAP5, MKI67, PALMD, PLCB4, PRKACA, PRSS23, SPARC, TENM2, THBS2, TMT1A, TNC, TUBA1A, VIM, VSNL1
